Paper: PMC8991665
Gene lists read by software from the paper's tables and supplementary files (Rummagene). Names were converted to human gene symbols, whatever the organism studied; row order is not kept.

Column: 12890_2022_1924_MOESM4_ESM.xlsx-Table_S3-GNPDA1
Caption: Additional file 4. Table S1: The univariate Cox regression shown 1103 CpG sites were identified as potential DNA methylation biomarkers for OS in LUAD patients. Table S2: The multivariate Cox regression analysis of the 864 methylation sites with T, N, M, stage, gender, and age as covariates recognized 205 independent prognosis-related CpG sites. Table S3: The genomic annotation of the above 205 CpG sites was used to identify overall 237 corresponding promoter genes. Table S4: The functional enrichment analysis of these 237 genes. Table S5: The differences expression among the 7 clusters
Genes (204): ABCC2, ABI3, ALOX15B, ARHGAP1, AZGP1, B3GNT8, B4GALT1, BATF, BCAR3, BNC2, BRDT, C19orf18, C1QTNF2, C6orf47, CAB39L, CAD, CALHM4, CATSPER2, CAV1, CCL25, CD160, CD34, CDCP1, CLDN16, CLMP, CLSTN3, CNN2, COL13A1, COL1A2, CPLANE2, CSF2RB, CSRNP3, CYSTM1, CYTIP, DCLK1, DDAH2, DDB1, DKK1, DOLPP1, DPEP2, DPT, DUOX2, ELP1, ESPN, EVL, FAM174C, FASLG, FCMR, FGF1, FITM1, FNDC7, FOLR1, FOXA1, FOXA2, FOXQ1, FRMD5, FSBP, GALE, GALK1, GNGT2, GPR135, GRB10, GRHL3, GRIN2D, GSDME, GUF1, H2AC7, HAL, HES2, HJV, HMG20B, HMGA2, HOXB7, HRH3, ICAM4, IFT22, IMPACT, INTS6, ITIH1, IVL, JAML, JRK, KCNF1, KCTD1, KLF17, KRT39, LAMC1, LAMTOR1, LCN6, LGI4, LHX9, LIF, LMO3, LRATD2, LTA, MAMDC2, MAN2B1, MAP3K6, MAPK15, MAPK8, MBNL1, MCFD2, MFSD12, MGST2, MIF4GD, MIPOL1, MLC1, MRPL43, MRPL49, MRPS17, MRPS27, MS4A6A, MSANTD3, MTNR1A, MUC15, MYBPH, NACC2, NETO1, NIBAN1, NIPSNAP2, NOP14, NSD2, NXNL1, NXPH4, OSGIN1, P2RX6, PCCA, PCNX2, PCOLCE2, PDE6H, PHACTR2, PHB2, PLA2G12B, PLA2G5, PLOD2, PLPP3, PPP4C, PRKAR1A, PSD3, PTCD2, PTOV1, PTP4A3, PTPRN, RAD1, RAD52, RAD54B, RANBP3L, RASL12, RBP5, REN, RETN, RFTN1, RGS1, RMDN1, SCGB2A2, SDC4, SDR16C5, SEMA3B, SEMA7A, SFTPC, SFXN2, SH2D3C, SLAIN1, SLC14A1, SLC38A4, SLC4A3, SMIM43, SMYD5, SOX9, SRGAP1, TCF21, TEKT5, TENT5B, THBS2, TKFC, TKT, TM4SF19, TMEM25, TMEM51, TNFAIP8, TNIP3, TNKS, TNP2, TNPO1, TNS1, TP53TG5, TPD52L1, TRAF1, TTC6, TTC7A, UBE2U, UGDH, WDR83, ZBTB1, ZBTB25, ZNF112, ZNF223, ZNF324, ZNF385D, ZNF408, ZNF438, ZNF677, ZNF792, ZNF8
